Paper: PMC8015268
Gene lists read by software from the paper's tables and supplementary files (Rummagene). Names were converted to human gene symbols, whatever the organism studied; row order is not kept.

Column: nihms-1685084.nxml--Host
Caption: number of dynamic metabolic control systems were developed for numerous pathways to benefit bioproduction (**Table 1**)  Dynamic metabolic control in metabolic engineering.aECSCCGARSTRBSYL
Genes (5): CTSG ERMAP AR STATH QPCT
